Gene lists read by software from the paper's tables and supplementary files (Rummagene). Names were converted to human gene symbols, whatever the organism studied; row order is not kept.

Genes (9): CHUK, EIF4E, GAPDH, HSPB1, MAPK12, MAPK13, MAPK7, MAPKAPK2, RASA3
Column: pone.0265989.s001.xlsx-Sheet1-Unnamed_2
Caption: evaluated by qPCR to verify the RNA-seq results. The primer information is listed in **S1 Table**  qPCR primer sequence.(XLSX)  Click here for additional data file

Genes (1032): AADACL3, ABCA10, ABCA12, ABCD3, ABCE1, ABHD13, ABRAXAS2, ACACB, ACAD9, ACCS, ACER3, ACKR4, ACP3, ACSL5, ACSM1, ACSM3, ACTA1, ADA, ADAMTS16, ADAMTS18, ADAMTSL3, ADCK5, ADCY1, ADGRB2, ADGRV1, ADIPOQ, ADIRF, ADK, ADM, ADSS2, AFF4, AGPAT2, AGT, AHCYL2, AHI1, AHNAK2, AHSG, AIFM2, AK1, AK4, AKAP4, AKR1E2, ALG2, ALKBH3, ALOX12, ALPK3, ALPL, AMER1, AMIGO2, ANGPTL1, ANGPTL4, ANKRD13D, ANKS3, ANKS6, ANLN, ANPEP, ANXA4, AP5Z1, APBA3, API5, APOE, ARAP2, ARCN1, AREG, ARFGAP1, ARG1, ARHGAP18, ARID5A, ARL15, ARL6IP1, ARL6IP6, ARMC1, ARMC5, ARMC7, ARMCX3, ARMH1, ARRDC1, ARRDC4, ARSB, ASAH1, ASB11, ASGR1, ASPN, ATAD2B, ATAD5, ATF6, ATG2A, ATG9B, ATP10D, ATP13A4, ATP2A1, ATP2B2, ATP2C2, ATP6V0D2, ATP6V1A, ATP8B1, ATP8B3, AWAT1, B3GAT3, B4GALNT1, BANP, BBS7, BCAR1, BCHE, BCL3, BEND5, BIN1, BKGD, BLTP3B, BMPR1A, BMPR2, BPNT1, BRCA1, BRF2, BRI3, BTBD10, BTD, BTK, BUD23, C11orf52, C16orf89, C1QTNF5, C1orf35, C21orf91, C4BPA, C5AR2, C5orf24, C5orf46, C6, C6orf136, C6orf15, C6orf52, C7, C9orf152, C9orf72, CA2, CA4, CAB39L, CACNA1S, CACNB2, CALCRL, CALHM2, CALML4, CAPS, CARD9, CARMIL2, CARS1, CAT, CATSPER4, CAV1, CAVIN2, CAVIN3, CBLB, CCDC183, CCDC186, CCDC43, CCL14, CCL19, CCL20, CCN6, CCNT1, CD109, CD164L2, CD1E, CDAN1, CDC42EP1, CDK1, CDK2AP2, CDK3, CDNF, CDS1, CEACAM19, CENPF, CEP112, CES2, CES3, CFAP57, CFAP69, CFP, CHD9, CHL1, CHM, CHMP2B, CHORDC1, CHST12, CHUK, CHURC1, CIRBP, CIZ1, CLASRP, CLCC1, CLDN15, CLDN8, CLIC4, CLIP3, CLIP4, CLK2, CLRN3, CMPK1, CMTM8, CNMD, CNOT7, COCH, COL16A1, COL18A1, COL8A1, COLEC11, COLQ, COPZ2, COQ8A, CORO1A, CPA3, CPNE6, CPSF2, CPVL, CPXM1, CPXM2, CRABP2, CRACR2A, CRELD1, CRELD2, CRHR2, CRISPLD1, CRYM, CSF2RA, CSN2, CST6, CTDSPL2, CTSA, CTSH, CTSO, CTXN3, CWH43, CXCL10, CYB5A, CYP1A1, CYP27C1, CYP2B6, CYP2F1, CYP39A1, CYP4B1, CYP4X1, DALRD3, DBP, DBT, DCAF15, DCLRE1A, DCT, DCUN1D1, DDHD2, DDX21, DEAF1, DEPP1, DGAT1, DGAT2L6, DHCR24, DHDH, DHRS9, DHRSX, DLG1, DLL1, DMAP1, DMTN, DMXL1, DNAH17, DNAJB14, DNAJC12, DOK2, DPEP1, DPH3, DPP4, DPY19L4, DR1, DRC1, DSC1, DSG3, DSG4, DTX3L, DUSP4, DYNC1LI2, DYNLRB1, DYNLT3, DZIP1L, ECHDC1, ECI2, ECM2, ECRG4, ECT2, EDEM3, EEFSEC, EEIG2, EFNA1, EFR3B, EGFL7, EIF4E, EIF4H, EIPR1, ELAPOR1, ELMOD1, ELMOD2, ELOVL1, ELOVL6, EMB, EMILIN1, EML3, EML4, ENDOD1, ENPP2, ENPP4, ENTPD3, EPB41L5, EPGN, ERBIN, ERMARD, ETNPPL, EXD3, EXOC8, EXPH5, FAABTP, FAM171B, FAM20A, FAM20C, FAM217A, FAM221B, FAM229A, FAR2, FARP2, FBP1, FBXO30, FCER1A, FCER1G, FCGBP, FCGR2B, FCMR, FGF1, FGF2, FGFBP1, FHL1, FILIP1, FITM2, FKBP11, FLAD1, FLRT3, FMO2, FN3KRP, FOXN2, FOXP4, FOXS1, FRMD3, FRMD6, FRS2, FST, FTH1, G0S2, G3BP1, G3BP2, GABRP, GALNT1, GALNT6, GALNT8, GAS2L3, GASK1B, GATD1, GCA, GFPT1, GJA1, GLDC, GLYATL2, GNAI3, GNE, GNG8, GNLY, GNS, GOLGA4, GOLT1B, GP5, GPAT2, GPD1, GPLD1, GPN1, GPR137, GPRASP1, GPRASP2, GPRC5C, GPT, GRB7, GRID1, GRIK3, GRINA, GSDMC, GSDMD, GSKIP, GTF2E1, GTF2H3, GYPC, H2AJ, HACD2, HACD3, HCFC1R1, HDAC11, HDC, HESX1, HIRIP3, HK3, HLTF, HMGCR, HMMR, HOMER1, HOXB6, HPGD, HRH4, HS3ST1, HSD17B12, HSD17B2, HSF4, HSH2D, HSPA13, HSPA6, HSPB1, HTR6, HTRA4, IER5L, IFFO1, IFI30, IFI35, IFITM5, IFT81, IGIP, IGSF10, IGSF22, IKZF2, IL11RA, IL13RA1, IL18BP, IL33, IL33R, IL37, IL38, INHBA, INO80E, INVS, IPO7, IQGAP2, IRAG2, IRF1, IRF7, IRF8, IRF9, IRX4, ITGA9, ITGB6, ITIH4, JMJD1C, KANK4, KCNK4, KCNK5, KCNN1, KCTD14, KCTD5, KCTD7, KIAA2012, KIF3A, KIF5B, KIFC2, KIT, KITLG, KLHL17, KLK10, KLK5, KMT5C, KNL1, KPLCE, KPNA1, KPTN, KRT13, KRT15, KRT4, KRTAP1-3, KRTAP16-1, KRTCAP3, KSR1, KYAT1, LARP1B, LARP4, LBR, LCAT, LDHD, LIMD2, LIMS2, LIN7C, LIPC, LIPH, LMCD1, LMF2, LONRF1, LPAR2, LPAR3, LRATD2, LRFN3, LRP2, LRRC24, LRRC31, LRRC58, LRRC61, LRRIQ4, LRWD1, LSMEM1, LTB4R, LTN1, LUC7L, LY6D, LY6E, LYG2, LYPLAL1, LYVE1, MAB21L3, MAGIX, MAK16, MAL2, MAN1A2, MAN2C1, MANEA, MAOB, MAP1LC3A, MAP3K7, MAP9, MAPK12, MAPK13, MAPK7, MAPK8IP1, MAPKAPK2, MAST1, MBNL2, MBOAT2, MDGA1, MDK, MED22, MED23, MEIS3, METRNL, MFAP2, MFAP4, MFAP5, MIER3, MIMS2, MINPP1, MLXIPL, MME, MMRN1, MOB1B, MORC1, MPND, MPZL3, MROH1, MS4A2, MSANTD2, MSANTD4, MST1, MST1R, MT-ND2, MT-ND4, MT-ND5, MT3, MTDH, MTERF1, MTHFSD, MTMR10, MUC15, MVP, MX2, MYB, MYBPC1, MYBPC2, MYCBPAP, MYO18B, MYO5C, MYO7B, N4BP2, NAALADL1, NADSYN1, NAT9, NCF2, NCKAP1, NCKAP5, NCOA2, NCOA6, NDFIP2, NECAB3, NEFM, NET1, NEXN, NFATC4, NFKB2, NFKBIE, NIPAL1, NIPAL3, NKPD1, NMD3, NMRK2, NOL3, NOPCHAP1, NOSIP, NOX4, NOXA1, NPFF, NPPC, NPTX2, NR1D1, NRBP2, NRK, NT5C, NUDCD1, NUMBL, NUP43, NXPE3, OAT, OBI1, OCIAD2, OGG1, OGN, ORC5, OSBPL11, OSTM1, OTOP2, OVOL2, OXR1, PADI6, PAFAH1B2, PAGR1, PALS1, PAPLN, PAQR8, PARP6, PARVG, PAX8, PCED1A, PCSK4, PDLIM3, PENK, PERM1, PEX13, PGAM2, PGAP3, PGBD1, PGGT1B, PGLYRP1, PGLYRP3, PGM2, PHF1, PHLDA1, PHLDB3, PHYHIPL, PIGU, PIGZ, PKDCC, PKN1, PKN3, PLA2G2E, PLA2G4F, PLAC9, PLEKHA1, PLEKHH3, PLEKHO1, PLN, PLPP4, PLS1, PLXNB2, PNLIPRP3, PNOC, PNPLA3, PNPLA5, PNPLA7, PNPLA8, PODNL1, POF1B, POGLUT1, POLR3H, POMT1, PON1, PPIF, PPIP5K2, PPM1K, PPP1CB, PPP2R1B, PPP2R2B, PPP2R5E, PPP4R2, PPP6R1, PRDM5, PRELID3B, PREPL, PRG4, PRIM1, PRKAR2A, PRLH, PRRX2, PRSS22, PRUNE2, PSAT1, PSMB8, PSMB9, PSMG3, PSPH, PTER, PTGES, PTH1R, PTN, PTPN11, PTPRN, PUDP, PUF60, PUS1, QTRT1, RAB27A, RAB2B, RABEP1, RAD52, RAD54L, RALY, RAMP2, RAPGEF5, RASA3, RASAL3, RASEF, RASL11B, RBBP9, RBL1, RBP4, RC3H2, RCAN1, RDH5, RELB, RENBP, RFK, RGS7BP, RHOH, RHOT2, RIPK3, RIPPLY3, RIT1, RND2, RNF167, RNGTT, RNPEP, RORC, RPRD1A, RPS6KA3, RRAS2, RSPO1, RTN4R, RUSC2, S100A1, SACK1B, SAR1B, SBNO1, SCAPER, SCARA3, SCD, SCEL, SCN5A, SCN7A, SCP2, SCRIB, SCYL1, SCYL2, SDF2L1, SDR42E2, SDS, SEC14L6, SEC22C, SELENOI, SEMA4B, SEMA6C, SERAC1, SERINC1, SERPINA1, SERPINB1, SERPINB5, SERPINB7, SERPINF2, SERPING1, SFRP1, SFRP2, SFRP4, SFSWAP, SGK3, SH3BGRL2, SHARPIN, SHF, SHFL, SHOC1, SIGIRR, SINHCAF, SIRT3, SKIC3, SKIL, SLC12A2, SLC12A3, SLC1A2, SLC24A3, SLC25A24, SLC25A35, SLC25A6, SLC2A10, SLC30A6, SLC31A1, SLC34A3, SLC35D1, SLC35D3, SLC38A2, SLC38A3, SLC39A10, SLC39A6, SLC43A1, SLC45A3, SLC47A1, SLC5A10, SLC66A1, SLC6A15, SLC6A16, SLC6A4, SLC7A11, SLCO4A1, SLCO5A1, SLK, SLURP1, SMAD5, SMARCD3, SMC2, SMC6, SMIM15, SMNDC1, SMPD1, SMPD3, SNAP23, SNCG, SNRNP70, SNX13, SOAT1, SOCS4, SOCS5, SORCS2, SOX15, SPAG9, SPATA20, SPDEF, SPHK1, SPI1, SPIRE2, SPP1, SPTA1, SPTBN5, SPTLC1, SPTLC3, SPTSSB, SPTY2D1, SRGN, SRM, SSPN, ST3GAL2, ST6GAL1, STAG2, STAM2, STARD3, STARD4, STAU2, STC2, STEAP4, STK26, STK32A, STK32C, STK38L, STRN, STX17, STX7, SUPT16H, SYCP3, SYTL1, TAF10, TAP1, TARS1, TARS3, TBCK, TBL1XR1, TBX18, TCAIM, TCEA2, TCEA3, TCHHL1, TCOF1, TDG, TDP1, TDRD6, TENT4B, TES, TEX11, TF, TFF2, TFPT, TFRC, TGFB1I1, TGM2, TH, THNSL1, THSD4, THUMPD1, THYN1, TIPARP, TIPE3, TJP3, TLCD2, TLDC2, TM4SF5, TM7SF3, TMCO4, TMED1, TMEM106B, TMEM117, TMEM138, TMEM168, TMEM267, TMEM33, TMEM41B, TMEM51, TMEM54, TMEM59L, TMEM68, TMEM86B, TMEM9, TMF1, TMOD3, TMTC3, TNF, TNFRSF4, TNFRSF6B, TNIP1, TNN, TNNI3, TNPO1, TONSL, TOP2A, TOX3, TP53I13, TP73, TPCN2, TPGS1, TPMT, TPRA1, TPSB2, TRAF1, TRAF7, TRAPPC6B, TRDMT1, TREX2, TRIM2, TRIM66, TRIP10, TRMT2A, TRMT44, TRPM7, TRUB1, TSC2, TSC22D4, TSPAN11, TSPAN4, TSSC4, TTC12, TTC22, TTC4, TTL, TTLL7, TTYH1, TUBD1, TWF1, UBA6, UBA7, UBAC1, UBALD2, UBLCP1, UBXN11, UBXN2A, UCKL1, UEVLD, UGGT1, UHMK1, UNK, UPF3A, USF3, USP37, USP45, USP53, USP8, UTP15, UVSSA, VAMP7, VAV3, VEGFB, VMA21, VSIG8, WDFY2, WDR27, WDR48, WDR91, WFDC1, WFDC5, WNT2, XDH, XPR1, XRCC1, YBEY, YJU2B, YOD1, YWHAZ, ZBTB24, ZDHHC20, ZDHHC23, ZFAND2B, ZFTRAF1, ZFYVE16, ZHX1, ZIC4, ZNF106, ZNF234, ZNF24, ZNF35, ZNF414, ZNF576, ZNF692, ZNF696, ZNF784, ZNF821, ZNF852
Column: pone.0265989.s003.xlsx-Sheet1-Unnamed_13
Caption: 1,452 DEGs expression and annotation information.(XLSX)  Click here for additional data file

Paper: PMC9132291
